Gene lists read by software from the paper's tables and supplementary files (Rummagene). Names were converted to human gene symbols, whatever the organism studied; row order is not kept.

Genes (19): TET2, STAT5A, STAT6, IDH2, CEBPA, STAT3, STAT1, RUNX1, NRAS, STAT2, NPM1, STAT4, TP53, IDH1, RENBP, STAT5B, KRAS, FLT3, DNMT3A
Column: ott-13-11165.nxml--Unnamed_0
Caption: predictor for overall survival in all AML patients and AML patients only received chemotherapy (**Table 1**)  Unicox and Multicox Regression Analysis for Variablesfor Total Survival, Survival After Chemotherapy and HSCT in AML Among TCGA CohortUnicoxHR(95% CI)STAT1STAT2STAT3STAT4STAT5ASTAT5BSTAT6AGEBM_BLAST_WBCPB_BLAST_RISK_CYTOPoorTRANSPLANTTP53FLT3TET2RUNX1IDH2IDH1NRASNPM1KRASDNMT3ACEBPA

Paper: PMC7648156
